Paper: PMC12363165
Gene lists read by software from the paper's tables and supplementary files (Rummagene). Names were converted to human gene symbols, whatever the organism studied; row order is not kept.

Column: msystems.00403-25-s0003.xlsx-Tab_A-Supplementary_Table_2A_Candidate_proteins_from_APEX2_lebeling_proteomics
Genes (136): AARS2, ADCY9, AFG3L2, ALB, ALPI, APLP2, APP, ARFGEF2, ARPC3, ATP11A, ATP5ME, ATP9A, BCAP31, BCKDHA, BSG, BTRC, CCDC186, CCDC47, CD151, CD44, CEMIP2, CISD2, CLIC3, CLPTM1L, CLU, CNNM3, CNNM4, CNTNAP4, CRIM1, CXADR, DAG1, DAGLB, DEPDC7, DERL1, ECE1, EFEMP1, EHD2, EMC1, EMC7, ENG, EPHA2, EPHB4, EPS8, ERGIC2, ETHE1, FADS3, FAR1, FBXW11, FLVCR1, GOLGA5, GOLGA7, GPAT4, HADHB, HBA1, IGF1R, IGF2R, IGSF3, IL6ST, INSR, ITGA1, ITGA3, ITGA5, ITGAV, ITGB5, JPH2, KIRREL1, LAMB1, LCLAT1, LDLR, LGR4, LIFR, LITAF, LOXL2, LPL, LRP1, LY6K, M6PR, MACO1, MPZL1, NCSTN, NDC1, NECTIN2, NOMO3, NOTCH2, NPTN, OSMR, PGRMC2, PLD3, PLP2, PLXNB2, PLXND1, POR, PRICKLE3, PTTG1IP, RAB5IF, RDH11, RNF149, ROR2, SCAMP1, SCARB1, SDC1, SLC12A4, SLC12A6, SLC12A7, SLC16A6, SLC1A4, SLC27A2, SLC35B2, SLC35E1, SLC39A10, SLC43A3, SLC5A3, SLC6A8, SLC75A1, SLC7A1, SLC7A2, SLIRP, SNTB1, SNX12, SNX3, SPCS1, SPCS2, ST7, STX12, STX6, STX7, TJAP1, TMED10, TMEM214, TMEM43, TMX1, TXNDC5, TYK2, VASN, VPS37C, ZC3H18

Column: msystems.00403-25-s0003.xlsx-Tab_B-Unnamed_1
Genes (97): ACTL6A, AHNAK, ALDH3A2, ARFGEF2, ATAD3A, ATAD3B, ATAD3C, ATP1B1, ATR, BST2, BTAF1, BTRC, BZW2, CBX3, CDC5L, CEBPZ, CEPT1, CHAMP1, CIP2A, CPT1A, CRNKL1, CYB5R1, DBT, DHCR7, DNAAF5, DNAJB12, DYNC1H1, EBNA1BP2, EBP, ERGIC2, ERLIN2, EXOC5, FANCI, FAR1, FASTKD4, FBXW11, GIPC1, GNL3, GPRC5A, H3-3B, H3-7, HEATR3, HMGA1, IPO9, KHDRBS1, KPNB1, LOC102724594, LRRC59, LTN1, LUC7L2, MKRN2, MOGS, MON2, NF2, NFIC, NKRF, NOL7, ORC2, PEX16, PHLDB2, PLEKHA6, PNKP, PNPLA6, POLR1E, PREB, PSIP1, RBM10, RBM39, RFX1, RNPS1, RPA1, RRP1B, RRP8, SAMM50, SDC4, SLC27A4, SLX9, STRBP, STT3A, TCERG1, TCOF1, TMEM214, TNFAIP2, TRAM1, UBTF, UBXN6, UTP14A, VAC14, VIRMA, VTN, WDR12, WTAP, XPO1, XPO5, XPOT, XRCC1, ZC3H18

Column: msystems.00403-25-s0003.xlsx-Tab_C-Unnamed_1
Genes (526): AAAS, ABCC4, ABCD3, ABHD5, ACAA1, ACAD9, ACADM, ACAT1, ACAT2, ACO1, ACP2, ACSL3, ACTA1, ACTG1, ACTR3, ADAR, ADRM1, AFG2B, AFM, AGRN, AHSA1, AKAP12, AKR7A2, ALDOC, AP1G1, APMAP, APRT, ARG1, ARHGEF2, ARPC3, ARPC4, ASPH, ATG3, ATP13A1, ATP13A3, ATP5MF, ATP5PD, ATP6V1B2, BABAM2, BCCIP, BID, BLVRA, BLVRB, BPNT1, BPNT2, BYSL, BZW2, C1orf52, CACYBP, CAD, CALD1, CANT1, CAP1, CAPNS1, CAPZA2, CARM1, CASP7, CASP8, CASTOR1, CAT, CCAR2, CCDC51, CCNB1, CCT2, CCT5, CDC42, CDC5L, CDON, CEP170, CEPT1, CHRAC1, CKAP5, CLPTM1L, CMBL, CNGB1, CNTN1, COASY, COL4A2, COLGALT1, COMMD10, COPB1, COPS3, CORO1B, CPNE1, CPT1A, CREG1, CSDE1, CSNK2A1, CTH, CTNNBL1, CTSC, CYB5R3, CYP1A1, DAOA, DCTN2, DDR2, DDT, DDX1, DDX19A, DDX21, DDX3X, DDX46, DERL1, DHODH, DHX15, DHX38, DNAJC11, DNM1L, DNM2, DNPH1, DPCD, DPYS, DRG1, DRG2, EBNA1BP2, EBP, ECH1, EDC4, EFEMP1, EHD1, EHD2, EIF3A, EIF3CL, EIF3D, EIF3G, EIF4G3, EIF6, EMC1, ENG, ERH, ERP29, ESYT1, F5, FAF2, FAU, FBL, FH, FIS1, FLOT1, FLOT2, FMOD, FN1, FUBP1, GALE, GAR1, GARS1, GART, GBE1, GCLM, GDF15, GET3, GFUS, GGCX, GLO1, GLOD4, GOLT1B, GOT2, GPD2, GRPEL1, GSPT2, GSR, GSTP1, H2AC6, HADHA, HAX1, HBB, HCFC1, HDLBP, HEXA, HIC2, HMOX1, HNRNPAB, HNRNPL, HPDL, HSD17B12, HSPE1, HSPH1, HTRA2, IARS1, IARS2, ICMT, ICOSLG, IDH1, IDH2, IGF1R, IGF2BP3, IGFBP3, ILK, IMPDH1, INTS14, IPO5, IPO9, ITGA2, ITGAV, ITIH2, ITIH3, ITPRIP, JAK3, JUP, KCNMA1, KIDINS220, KNG1, KPNA6, KPNB1, KRT7, LAP3, LARS1, LASP1, LBR, LGALS3BP, LONP1, LPCAT1, LRPPRC, LRRC47, MAFF, MAOB, MARK3, MARS1, MAT2B, MATR3, MCCC2, MCM5, MCM6, MCM7, MCMBP, MED1, MED25, METAP2, MGST3, MINPP1, MLEC, MPDU1, MPST, MRI1, MT-CO2, MTAP, MTCH2, MTRR, MTX1, MVP, MYG1, MYH9, MYL6, MYO9A, NAA25, NANS, NCCRP1, NCEH1, NCOA2, NDUFA13, NDUFA9, NDUFB10, NDUFB9, NDUFS8, NDUFV2, NELFCD, NFKB2, NHLRC2, NIPSNAP1, NOL6, NOP2, NOP58, NPEPPS, NPM3, NRBP1, NSUN2, NSUN5, NTMT1, NUDT5, NUP107, NUP155, NUP214, NUP93, NUTF2, OAT, OCIAD1, OGA, OGDH, OS9, OSBPL11, OXCT1, PACS1, PACSIN3, PAFAH1B2, PAFAH1B3, PAK2, PAPSS1, PAPSS2, PARP1, PCBP1, PCBP2, PCNA, PDCD4, PDCD6IP, PDE12, PDHA1, PDHB, PDIA5, PDK3, PDXK, PFN2, PGM2L1, PGP, PGRMC2, PHAX, PHB1, PHGDH, PICALM, PIGK, PKN1, PLEC, PLOD1, PLP1, PMVK, PNP, PNPLA6, POFUT1, POGLUT3, POLDIP2, POLR2A, PPCS, PPM1G, PPOX, PPP4R1, PRCC, PRCP, PRDX2, PREB, PROCR, PRPF31, PRPSAP1, PRSS56, PSMB6, PSMC2, PSMC3, PSMC4, PSMC6, PSMD1, PSMD3, PSMD6, PSMD8, PSME1, PSME3, PSMG1, PSMG2, PSPC1, PTBP1, PTPN1, PTPN11, PUF60, PURA, PUS7, PYCR2, PYGB, PYGL, QKI, QPCTL, RAB10, RAB1B, RAB5C, RAB8A, RBFOX3, RBM10, RBM12, RBM14, RBM4B, RDH11, REXO2, RHOT2, RNF213, RPA1, RPA3, RPL10L, RPL11, RPL12, RPL13, RPL18A, RPL19, RPL23A, RPL26, RPL30, RPL4, RPL6, RPLP1, RPS10, RPS16, RPS18, RPS20, RPS23, RPS24, RPS29, RPS7, RUVBL1, RUVBL2, S100A9, SACK1D, SACM1L, SBDS, SCRN1, SDHA, SEC22B, SEC23A, SEC63, SEPHS1, SEPTIN2, SEPTIN7, SERPINA7, SERPINE2, SERPINF1, SEZ6L2, SGPL1, SGSH, SH3GL1, SLC16A3, SLC1A3, SLC1A5, SLC25A1, SLC25A12, SLC25A5, SLC25A6, SLC2A3, SLC35A4, SLC35B2, SLC37A3, SLC3A2, SLC44A1, SLC67A1, SLC7A1, SMAD2, SMC1A, SMU1, SMYD3, SNRPB2, SNRPE, SNTB2, SNX1, SPOCK1, SQOR, SRP68, SRRM2, SRRT, SRSF10, SRSF11, SSB, SSBP1, ST7L, STAT1, STAT3, STIM1, STK25, STK4, STOML2, STXBP3, SUMF2, SUPT5H, TBC1D9B, TBL2, TFAM, TFPI, TGM2, TGM3, THOP1, TIMM17A, TJP1, TM9SF4, TMED1, TMEM33, TMEM43, TMX2, TNFAIP2, TNPO3, TOMM22, TOP1, TPBG, TPI1, TPM4, TPP2, TRAF2, TRAPPC3, TRNT1, TSPO, TSPYL2, TTC1, TTC38, TUBA4A, TUBB2A, TUBB3, TUBB6, TUBG1, TXNDC17, TXNDC5, TXNIP, TXNL1, UAP1, UBA1, UBAP2L, UBE2O, UBQLN1, UBR4, UBXN1, UCHL1, UPF1, UQCR10, UQCRC1, USP10, USP5, USP7, USP8, USP9X, VARS1, VAT1, VCL, VNN1, VPS4B, VTA1, VTN, WBP11, XPNPEP1, XPO1, XRN2, YARS1, YBX1, YWHAZ, ZC3H15, ZMPSTE24, ZNF622
